Paper: PMC7464776
Source: Rummagene, which extracts columns of genes from supplementary tables. Genes are given as human symbols even where the study used another organism, and not in the table's order.

Column: polymers-12-01672.nxml--Model
Caption: obtain the pharmacophore model for the comprehensive biodegradation/photodegradation effects by Hypo-Gen and statistical data (**Table 2**)  Statistical parameters of the pharmacophore model for comprehensive biodegradation/photodegradation effects of OPFRs, constructed with Hypo-GenPharmacophore model for comprehensive biodegradation/photodegradation effectsC2C3C4C5C6C7C8C9Configuration cost:
Genes (7): C2, C3, C4A, C5, C6, C7, C9
